Gene lists read by software from the paper's tables and supplementary files (Rummagene). Names were converted to human gene symbols, whatever the organism studied; row order is not kept.

Genes (27): ADCY8, ADCYAP1R1, ANKRD55, BRSK1, CNR1, DDX60L, DOCK2, DPP6, DRD2, DSCAM, FKBP5, KLHL1, LCN8, NGF, NR3C1, OR11L1, OR2L13, PRKG1, PRTFDC1, RORA, SDC2, SKA2, SLC6A4, TBC1D2, TLL1, UNC13C, ZNF626
Column: genes-10-00140.nxml--Gene_Name

Paper: PMC6410143
